Source: Rummagene, which extracts columns of genes from supplementary tables. Genes are given as human symbols even where the study used another organism, and not in the table's order.

Genes (23): GATA6 SMAD2 HAND1 HAND2 ISL1 RBFOX2 TAB2 ZIC3 ROBO4 CITED2 NKX2-5 PLD1 TFAP2B KLF13 NR2F2 RBM10 FGF8 NODAL MYH6 TBX20 ETS1 GATA4 MESP1
Column: v1.xml-Table_1-Gene_1

Paper: PMC13607757
